Paper: PMC9693349
Gene lists read by software from the paper's tables and supplementary files (Rummagene). Names were converted to human gene symbols, whatever the organism studied; row order is not kept.

Column: materials-15-08148.nxml--Processing
Caption: magnetic abrasive finishing (MAF) [15,16,17], laser polishing (LP) [18,19], and electrochemical polishing (ECP) [20,21]. **Table 1**  Comparison of different polishing technologiesMBAFMCPMAFLPECP
Genes (5): AFM CP MAF MB RNASE3
